Gene lists read by software from the paper's tables and supplementary files (Rummagene). Names were converted to human gene symbols, whatever the organism studied; row order is not kept.

Genes (15): KNG1, IRX1, SYT13, ADIPOQ, GNG7, ACSL6, PPARA, IL17RD, GPC3, PLIN5, NEDD4L, PRKAA2, MME, NTRK3, L3MBTL4
Column: CAM4-14-e70925.nxml-TABLE_1-Gene_name

Genes (338): TDRD1, AKAP6, SLC30A2, SLC3A1, PRLR, CCNP, CDKL1, PAIP2B, EPAS1, CRB1, GATM, HAAO, RORB, TMEM45B, CDH6, SYCE1, DGKB, SFTPB, CCDC38, CDHR3, CD300LG, NTRK3, IL17RD, CNDP1, TRMT9B, SLC14A2, CGNL1, SLC16A11, LRP2, SLC19A3, BHMT2, CYP3A4, NOS1, SLC13A1, ENPP6, LRRC19, UGT1A1, TMT1A, CHAF1B, SLC22A8, AGXT, MAGI2, SCN3B, CDH7, UCN3, FUT6, ENPP7, SPINK1, CASR, OCLN, LIPH, DUSP28, SLC7A14, SLC26A4, HPSE2, SGK3, NEDD4L, AGMO, ASPA, MYL3, HECW1, PATJ, HOGA1, CYP4F3, CELF4, KCNH6, MTNR1A, HHIP, ROS1, AQP6, TPH1, PAH, ACADSB, IGSF11, ILDR2, GALNT16, LMX1B, MYLK3, SHH, FAM153A, GLYAT, SLC25A16, GNG7, ATP6V0D2, ZNF844, EGF, TMEM150C, SMAD9, ALDH6A1, STK32A, ZNF556, ADRA1A, LGSN, KMO, PRAP1, SYT13, GJB1, FZD4, SFXN2, A1CF, ATP1B2, UPB1, ARSL, C7, TRIM6, DUSP15, BKGD, MAP3K15, MRO, CDC20B, ELMOD1, QRFPR, FADS1, ZNF578, KNG1, FGB, ZNF667, ZNF684, MGAT1, L3MBTL4, GNAL, SMIM38, MACC1, MGA, RAB3IP, PLEKHD1, ASPNAT, PTPRB, SLC25A34, PRRT1B, TMEM52B, PIPOX, PAEP, EMCN, ANK2, PBLD, PRKN, SULT1C4, CHDH, SCUBE1, SERPINA4, TIRAP, TNNI1, MOGAT3, ACSL6, CTH, DNASE1L3, NANOS1, ZNF454, S100A1, AGMAT, CYP8B1, DLGAP1, APOB, CDHR2, CLNK, ACOT11, GPC3, RNF152, RANBP3L, SCUBE3, LDB3, ABCC6, ANK3, CYP2B6, CRIPTO3, HNF1A, DNAL1, ST8SIA5, NPHS1, ITGA8, WDR93, ALPI, SSTR2, ADCY1, NRG1, CIMIP5, APELA, PRKAA2, MYOM3, MYO3B, KCNMB4, ADIPOQ, SLC16A12, MCF2L, ASB16, CYB5A, SLC14A1, ACE2, PLCE1, TMEM213, MME, IRX1, HSPA2, SLC35F1, KIAA1210, SAMD5, STRIT1, CACNB2, ATP13A4, NUGGC, ADRA1B, SLC5A8, ZNF160, MISO1, AK3, SYT15, AIFM1, PIGR, GABRG3, XYLB, ANKS4B, GHR, G6PC1, TRHDE, INSRR, CRIPTO, AVPR1A, CFAP221, CMBL, NEK5, HIPK2, ANKRD45, KCNJ15, MYLK4, ZNF208, PDE11A, KBTBD12, SLC47A1, SLC2A4, PCSK1N, ZNF157, IRAK1BP1, CNTFR, SRL, ACSS3, RBPMS2, SERPINF2, HUNK, SLC36A2, ZC2HC1C, CHRNB4, SPTB, AP3B2, NHEJ1, HYKK, PKHD1L1, PLCB1, NPAP1, SAXO2, SIX3, ZNF285, RORC, MEIOC, SLC9A3, ACACB, KCNMB3, BEND7, FGF10, THRSP, SLC28A2, SIT1, IYD, PNPLA1, REPS2, SOX10, GSTM3, SKP2, VIPR2, STRIP2, SLC60A1, TMEM220, SCIN, KLHL33, ABCG8, GARIN1A, SLC4A5, KLF15, AGBL4, FTCD, SNTG1, CACNB4, CLDN16, ADGRF1, ZNF541, PLIN5, ADRA2C, SLC15A1, MPV17L, CUBN, LRRC2, PCSK2, GPIHBP1, ACADM, NT5C1A, GREB1, SHE, TUBA4B, CSDC2, NDST3, ACAA2, CLDN19, FRRS1L, BSND, DDX25, TBC1D4, EMX2, FLRT1, SRARP, BMP7, KLB, B3GALT1, GRIK2, PTPRO, KIF6, OR2G6, PAQR5, WDR17, SUSD5, CCDC198, ABCA13, FN3K, PPARA, SYDE2, FADS6, ZNF99, BTNL9, CPN2, RBFOX1, CNKSR3, KCNJ3, WNK3, SLC22A9, SPATA1, MYCT1, PAX2, ABAT, SOAT1
Column: CAM4-14-e70925-s003.xlsx-Table_S3-Target_downregulated_genes

Genes (371): C7, CHRNB4, SORBS2, HYKK, CYP46A1, LINGO4, AR, RBFOX1, CYP4A11, KLF15, KLHL33, AQP2, SPTB, SORCS1, ADHFE1, DGKG, RHBG, TCF21, IRX2, TRPM5, TRPC7, PBX1, XPNPEP2, GARIN1A, SORCS3, LCN12, TRMT9B, CPNE4, PRR35, FRMPD1, SLC9A3, ZNF667, ACADSB, USP2, DLGAP1, SMIM38, WNK4, CDH20, NEDD4L, SUSD4, ENPP6, DSCAML1, BTNL9, KIF12, POU3F4, AIFM1, GNG7, CLCNKA, OLFM1, HPD, MAPK4, IRX6, HYAL1, PLCE1, DUSP26, FMO5, CD300LG, SLC25A48, KCNK10, ATP2B3, EFHD1, TMEM72, PLIN1, NT5C1A, QRFPR, AGXT, CSDC2, HIPK2, ACY3, CDH19, ASTN2, FLRT1, CACNB4, ATP1B2, DPF3, AIF1L, WSCD1, TNNI1, PCDH15, KCNIP1, SLC22A13, IL17RD, CHRM1, TRIM6, HOXB8, ACR, CLMN, C11orf65, MCF2L, CFAP221, CHDH, UCN3, DLG2, AVPR1B, ACACB, SLC26A1, ALDH1A2, SLC14A1, SLC7A14, RBP5, GP2, FXYD2, MINDY4, SLC30A2, PAX2, GCOM1, GLOD5, BMP7, ADARB2, FAM131C, NRIP2, TRDN, ENPP7, C10orf71, RORA, FGF1, INSRR, MYL3, LMX1B, NR1I3, TDRD1, ANKFN1, GNA14, ABCC8, SLC5A10, PRLR, SCUBE1, SYT13, KRTAP5-8, PCSK2, ARHGAP6, RAB3IP, TUBB4A, SFTPB, ADCY5, ADRA2C, CRB2, DNAI1, PPP1R1A, ETNK2, GMPR, PRDM16, SPATA1, PLCB1, AGT, KHK, VIPR2, HSPB6, IGFN1, MOGAT2, ABAT, HABP2, DLK1, GRAMD1B, TMC1, FER1L6, CYP8B1, HGFAC, CHRNA4, DNM3, USH1C, TMPRSS2, CDH12, ERP27, TRPM3, VXN, HNF1A, HMGN5, EPHX2, SALL1, SRARP, DBH, UNC5CL, MPV17L, SNTG2, PTGER3, HECW1, TNNI3K, AQP1, GJB1, MAGI2, CLIC5, SYPL2, SLC25A34, PRODH2, SERPINA4, KIT, IGSF1, CDC20B, DUSP15, NFASC, PLEKHB1, PTH1R, ANPEP, RBPMS2, RGS5, CUBN, FOXN4, MME, SLC38A4, GLB1L2, BCO2, GALNT9, ILDR2, CPED1, NTRK3, GPX3, VSIG2, ZNF541, PBLD, KRTAP5-9, GNAL, SLC22A6, SYCE1, OR2G6, TSPAN7, ANKS4B, GARIN1B, CRYL1, CACNA2D2, SLC1A7, LRRC52, SERPINF2, WDR93, SLC28A1, ARC, GDA, FADS6, SLC22A12, LDB3, SLC2A4, HLF, TTLL6, PODXL, ATP1A2, PLA2G4F, CLDN16, IGSF10, CDH16, CIMIP5, PROC, SLC28A2, RSPH14, ST8SIA5, CCNP, G6PC1, TIMP4, MEIOC, BEND7, IRX1, STRIT1, INPP5J, MYO7B, RNF212, SLC26A4, NDRG2, CYP2B6, PALM3, CACNB2, ACOT11, ERBB4, BAIAP2L2, SCNN1B, CYP17A1, CRABP1, FIGNL2, GPIHBP1, SLC36A2, ALDH4A1, CAPN13, GALNT16, NYX, FOXJ1, HAAO, SHE, SMIM24, GPC3, NMNAT3, PAQR5, CCDC160, CDH22, CHD5, S100A1, NPR1, DDN, FNDC5, SLC22A5, EFCC1, NTRK2, SCIN, HMCN2, TREH, HNF4A, REN, ASRGL1, HAO2, GREB1, RNF212B, ALPI, PLEKHD1, SMAD9, SSTR5, AGMAT, MACC1, CELF4, CPN2, FN3K, PATJ, RPS6KA6, SRL, ASB16, FRMD1, CASQ2, SLC45A2, SLC51A, CLDN19, CYP4A22, AP3B2, SLC22A8, KY, CNTN2, TUB, DNALI1, ACSL6, FTCD, IYD, CES3, PRSS55, CNTNAP2, NGEF, ASPDH, DPP6, SLC19A3, CCNI2, GCGR, ACSBG2, CRHBP, HUNK, SOX10, CABP1, CLCNKB, ADRA1B, KLK3, SLC25A18, LDHD, GPD1, TMEM213, CDHR5, EDA, SLC16A11, IGSF11, ASPNAT, AQP7, FCN3, ANKS1B, PRRT1B, FRMPD2, DDX25, ZNF385B, PRKN, SLC34A2, KATNAL2, SLC16A7, CREB3L3, HSD11B2, CNTFR, TMEM132E, CFAP46, RAP1GAP, CDHR3, PDE11A
Column: CAM4-14-e70925-s003.xlsx-Table_S4-Target_downregulated_genes

Genes (589): BAIAP2L2, PAEP, NANOS1, ATP2B3, SLC25A34, CACNB4, GNA14, PLCE1, PTPRB, LDHD, ZNF157, AGMO, MOGAT3, PCDH15, GATM, PROC, AVPR1A, PPP1R1A, SLC45A2, ROS1, AGBL4, SORCS3, REN, PLIN1, ADRA1A, ANKS4B, DPP6, MGAM, LGSN, STRIT1, LINGO4, KCNMB3, FUT6, SALL1, FMO5, C10orf71, UPB1, BEND7, TNNI3K, MAGI2, CDH12, CRIPTO3, ZNF285, IRAK1BP1, HABP2, GLYAT, NGEF, CDH20, APOB, IGFN1, CYP17A1, KCNIP1, HPSE2, MACC1, KLK3, TMT1A, SLC16A12, SUSD4, PIPOX, ATP13A4, KHK, TCF21, GRAMD1B, ARSL, TMEM52B, SLC13A1, GARIN1A, CDH22, VXN, TRPM5, MME, MYO7B, MYZAP, ABAT, B3GALT1, CPNE2, NDST3, EMCN, FRMD1, RPS6KA6, HSD11B2, CYP4A11, CFAP46, CDH16, PRRT1B, PAQR5, SMIM24, PBLD, SLC38A4, RGS5, UCN3, ACY3, HNF4A, HAAO, SSTR5, KIF6, XPNPEP2, BSND, RAP1GAP, SCNN1B, CYP4A22, HOGA1, AR, MAPK4, IGSF10, SFXN2, CABP1, PCSK2, GARIN1B, AQP1, INSRR, SPINK1, SPTB, VIPR2, GALNT9, ACOT11, CXCL10, SLC26A4, SYPL2, PLEKHD1, SLC36A2, MYLK4, TREH, DUSP26, CHAF1B, CDKL1, ZNF454, WDR93, IYD, KRTAP5-8, ST8SIA5, DNAH9, ACADM, ACE2, SLC4A4, EGF, KRTAP5-9, CYB5A, KNG1, ABCC6, SULT1C4, TMEM213, SLC19A3, GJB1, GRIK5, G6PC1, PNPLA1, ZNF684, SLC34A2, ADHFE1, CPED1, NOL3, NFASC, FAM131C, CHD5, WSCD1, SNTG1, MPP2, LMX1B, LDB3, TPH1, GSTM3, HLF, CDC20B, MYOM3, MRO, SLC2A4, GMPR, MOGAT2, RNF212, PBX1, CDH19, SOX10, PKHD1L1, CFAP221, KATNAL2, LRRC52, OLFM1, NHEJ1, ACSS3, TRDN, SLC26A1, AP3B2, ALDH1A2, GP2, SLC3A1, CNKSR3, HYAL1, TSPAN7, SPATA1, NRG1, FADS6, SERPINF2, GNAL, PALM3, GCOM1, STK32A, CCDC198, CELF4, CLIC5, RNF212B, SLC5A10, SLC25A48, S100A1, SCIN, INPP5J, RBP5, DDN, GCGR, RBFOX1, CCDC38, PRKAA2, DUSP28, TMEM132E, BHMT2, APELA, HMGN5, KLF15, ABCC8, SYT15, SLC28A1, SRARP, AKAP6, CDH6, CNDP1, FRMPD2, CACNB2, OCLN, EPAS1, HHIP, CDHR5, CNTNAP2, MYLK3, SORBS2, PTPRO, ALPI, PRODH2, PRR35, IL17RD, CGNL1, CHDH, MEIOC, AQP2, GPD1, AGT, PAIP2B, SOAT1, TMEM72, RAB3IP, KIF12, SYCE1, ADRA2C, NUGGC, ASRGL1, LRRC2, DBH, AIFM1, CYP4F3, SLC22A13, ACACB, ZNF844, PIGR, HIPK2, SLC16A7, KMO, SLC22A9, CPN2, KCNJ3, ADCY1, STRIP2, DLGAP1, DNALI1, LRRC19, ZNF160, CRIPTO, BCO2, MAP3K15, CAPN13, ASB16, DDX25, KRTAP5-2, AVPR1B, XYLB, NPAP1, CDHR2, SHH, ZNF556, SRL, SLC5A8, FZD4, PPARA, NEK5, DUSP15, CLCNKB, SCUBE3, TMEM45B, TRHDE, IRX1, CCDC160, TRMT9B, THRSP, SLC25A18, DLG2, FCN3, PRDM16, CDHR3, FGB, L3MBTL4, TBC1D4, SUSD5, SNTG2, ADARB2, SORCS1, GET1, SLC22A12, ABCA13, CYP2B6, LIPH, KCNH6, IRX6, LCN12, GPX3, ASPNAT, CRABP1, NR1I3, IRX2, CCNI2, CACNA2D2, ACR, EMX2, SLC16A11, SLC25A16, REPS2, TMEM150C, CRHBP, ZNF541, RNF152, ITGA8, HYKK, AQP7, CUBN, ANK3, SLC14A1, HNF1A, CLCNKA, PCDHGB4, TRPC7, ARHGAP6, AQP6, KCTD11, PRAP1, ADRA1B, SYDE2, CYP3A4, HECW1, HOXB8, TTLL6, SLC22A8, ASPA, KIAA1210, FGF10, ERBB4, DGKG, MISO1, CNTFR, TIRAP, RHBG, HMCN2, TNNI1, FRMPD1, HPD, ACAA2, AK4, PLIN5, TMC1, PLCB1, ZNF99, KBTBD12, PLEKHB1, BTNL9, SLC60A1, PTGER3, CMBL, POU3F4, DLK1, IGSF1, SLC9A3, NRIP2, HSPB6, WNK3, MOGAT1, TRPM2, SYT13, ADCY5, SLC22A5, DSCAML1, SLC35F1, CHRM1, TIMP4, PTH1R, CCNP, KIT, RANBP3L, PTPRU, PRODH, ATP1A2, UXT, PLA2G4F, CLNK, TRPM3, ANKFN1, CLMN, CYP8B1, NPR1, WDR17, SLC14A2, EPHX2, ACSL6, SERPINA4, ATP1B2, SHE, BMP7, SMAD9, VSIG2, ENPP6, CES3, CPNE4, ZNF208, PRKN, MYO3B, MYL3, FXYD2, ANKS1B, SLC47A1, PDE11A, A1CF, TDRD1, GRIK2, SAXO2, CYP46A1, CHRNB4, BKGD, NT5C1A, RSPH14, KY, RORC, ACSBG2, SGK3, OR2G6, FER1L6, CLDN19, HGFAC, NPHS1, NDRG2, CIMIP5, TUBA4B, IGSF11, ERP27, SCN3B, ENPP7, AGMAT, GPIHBP1, SLC7A14, SIX3, ALDH6A1, ACADSB, FLRT1, DPF3, QRFPR, AKR1B1, CASR, MINDY4, CLDN16, WNK4, C11orf65, CNTN2, SLC51A, KLB, CHD6, TRIM6, TMPRSS2, DNAI1, CRB1, UNC5CL, CYP11B2, ANPEP, CRYL1, ANK2, ALDH4A1, GNG7, TMEM220, CRB2, ADIPOQ, SLC22A6, NYX, DNASE1L3, AGXT, AIF1L, ZNF667, SAMD5, HUNK, DNM3, ZNF578, PAX2, SLC1A7, ETNK2, RORA, UGT1A1, RBPMS2, NTRK2, GPC3, FOXJ1, MPV17L, FAM153A, ABCG8, FN3K, ATP6V0D2, USP2, FADS1, MCF2L, CHRNA4, FIGNL2, C7, FRRS1L, ELMOD1, LRP2, GDA, CASQ2, ZC2HC1C, KLHL33, TUBB4A, HAO2, KLKB1, CD300LG, GHR, GLOD5, GLB1L2, EFCC1, SLC6A20, PRLR, PATJ, MYCT1, ANKRD45, SFTPB, SLC28A2, DGKB, KCNMB4, SSTR2, GALNT16, CLIC6, AREG, CSDC2, ASPDH, SLC30A2, PAH, CREB3L3, PCSK1N, ILDR2, S100G, EDA, SMIM38, MTNR1A, FTCD, NMNAT3, FGF1, ZNF385B, RORB, SCUBE1, KCNJ15, USH1C, PODXL, FOXN4, HSPA2, TUB, ADRA1D, NOS1, SLC15A1, NTRK3, NEDD4L, GREB1, FNDC5, PRSS55, KRTAP5-3, ASTN2, KCNK10, GABRG3, ARC, ADGRF1, EFHD1
Column: CAM4-14-e70925-s003.xlsx-Table_S5-Gene; CAM4-14-e70925-s003.xlsx-Table_S6-List_of_all_mirna_targeted_downregulated_genes

Genes (345): AQP6, MYLK4, IGSF11, BTNL9, ADGRF1, REPS2, FRRS1L, BSND, APOB, ASPA, KNG1, SLC16A12, VIPR2, PRRT1B, HIPK2, SLC25A16, ATP6V0D2, HYKK, DLGAP1, DNAH9, GLYAT, CCDC198, SFTPB, MRO, TRMT9B, KCNMB4, SOX10, KIF6, ZNF208, SPINK1, WDR17, SLC2A4, DGKB, ST8SIA5, ACOT11, TRIM6, PIPOX, ACADSB, PCSK1N, LRRC19, AP3B2, MCF2L, CNDP1, CDH20, TMEM150C, KLF15, ASPNAT, SLC35F1, TNNI1, MPV17L, OCLN, CCDC38, NPAP1, SLC22A8, GARIN1A, UPB1, KLB, NANOS1, RORC, NTRK3, CDC20B, WDR93, ZNF157, CHDH, CIMIP5, PLIN5, KCNH6, ACSS3, SULT1C4, SNTG1, NUGGC, PTPRU, TIRAP, SLC4A4, CHAF1B, RANBP3L, PRAP1, CHRNB4, ARSL, MISO1, MYL3, SLC16A11, ILDR2, MGAM, CASR, FTCD, SLC47A1, ASB16, FADS6, ZNF844, L3MBTL4, HAAO, AGMO, GABRG3, FGF10, SMIM38, ANKRD45, SPTB, SYDE2, CLDN19, FADS1, ADCY1, PTPRO, SGK3, MYCT1, STK32A, MYLK3, GPC3, SLC14A2, KLHL33, AK4, LIPH, PCSK2, OR2G6, HUNK, CNTFR, PBLD, GSTM3, CDHR2, PLCE1, NEDD4L, CYP3A4, FGB, GRIK2, SCUBE3, SLC28A2, PRKN, CDHR3, GNAL, CSDC2, SLC9A3, HHIP, KCNMB3, ZNF578, ELMOD1, ZNF454, PLEKHD1, SCN3B, LRRC2, GNG7, SAMD5, EGF, GPIHBP1, SLC22A9, ACAA2, CYP4F3, GJB1, CACNB4, PDE11A, KCNJ15, CFAP221, EMCN, TUBA4B, SRL, SHH, RORB, SLC15A1, LRP2, SMAD9, RAB3IP, SLC60A1, PAQR5, WNK3, SIX3, CYP11B2, KMO, ZNF667, C7, MAP3K15, ABCG8, CRB1, NDST3, MTNR1A, ROS1, A1CF, SLC26A4, CGNL1, CUBN, ACACB, CPNE2, SLC6A20, PKHD1L1, BKGD, NPHS1, VSIG2, SLC7A14, RBFOX1, CPN2, SLC5A8, ANK3, PRLR, SUSD5, QRFPR, SERPINA4, ANKS4B, CRIPTO3, ENPP6, RBPMS2, THRSP, TMEM220, DNASE1L3, TPH1, GATM, KCNJ3, FLRT1, PTPRB, NHEJ1, CYP8B1, ZNF556, SCUBE1, CLDN16, CLNK, HPSE2, SLC13A1, ADRA1A, IRAK1BP1, ADIPOQ, LMX1B, PATJ, ANK2, DUSP15, HSPA2, EPAS1, INSRR, S100A1, LGSN, PAX2, AVPR1A, GRIK5, ALDH6A1, HNF1A, SLC14A1, G6PC1, GALNT16, MYO3B, NEK5, HOGA1, TMEM45B, PAIP2B, AKAP6, SCIN, ACSL6, MOGAT1, CYP2B6, KBTBD12, CRIPTO, SLC19A3, STRIP2, UCN3, PPARA, CNKSR3, CDH6, ATP13A4, BHMT2, SAXO2, IYD, CACNB2, PRKAA2, SYT15, FZD4, SLC36A2, DDX25, ADRA1B, TMEM52B, PLCB1, APELA, NRG1, CD300LG, MYOM3, DUSP28, ALPI, RNF152, PAEP, CCNP, CMBL, NT5C1A, CELF4, GHR, PNPLA1, ZNF160, GREB1, UXT, MEIOC, CDKL1, KIAA1210, MACC1, ZC2HC1C, SPATA1, ZNF684, AIFM1, TMEM213, B3GALT1, XYLB, SLC25A34, UGT1A1, AGXT, MOGAT3, TMT1A, LDB3, MME, SRARP, ACADM, IL17RD, STRIT1, ZNF99, ZNF285, ADRA2C, PIGR, FUT6, ABCA13, FN3K, ZNF541, SFXN2, ENPP7, AGBL4, SLC3A1, PAH, BMP7, CXCL10, SHE, ABCC6, ABAT, BEND7, TDRD1, AGMAT, SLC30A2, SSTR2, SOAT1, ITGA8, CDH19, SERPINF2, NOS1, ACE2, TRHDE, CYB5A, FAM153A, ADRA1D, SYT13, TBC1D4, EMX2, ATP1B2, IRX1, HECW1, SYCE1, MAGI2
Column: CAM4-14-e70925-s003.xlsx-Table_S6-List_of_novel_mirna_targeted_downregulated_genes

Genes (395): GCOM1, ADHFE1, NMNAT3, ACY3, PROC, VSIG2, MME, KLF15, VIPR2, DDX25, FADS6, ILDR2, CDH19, KATNAL2, SLC22A6, HNF1A, PLEKHD1, FNDC5, MCF2L, AP3B2, TMC1, SUSD4, CCDC160, ENPP6, INSRR, AQP7, SLC14A1, CYP11B2, FOXJ1, CDH12, SMIM38, RAB3IP, XPNPEP2, CRABP1, SLC5A10, GDA, FRMPD2, RHBG, CACNB2, NTRK3, ARC, PAX2, HMGN5, LCN12, DPP6, KRTAP5-8, PRR35, ALDH1A2, BEND7, KCTD11, ABAT, CNTNAP2, SORBS2, C11orf65, CUBN, LDB3, FMO5, PRODH, ARHGAP6, RORA, NFASC, USP2, NTRK2, KLK3, AREG, CYP4A11, TRPM5, SLC22A13, NR1I3, KHK, GET1, TRPM3, GNAL, EFCC1, VXN, SRL, GALNT9, TMPRSS2, POU3F4, MINDY4, GARIN1B, SYPL2, ATP1A2, NT5C1A, SLC26A1, SLC26A4, CAPN13, CPNE2, SOX10, PATJ, SYCE1, SLC25A16, TCF21, HYKK, DUSP26, MAPK4, PBLD, QRFPR, FRMPD1, AGT, MPP2, CYP17A1, SCUBE1, AVPR1B, PCDHGB4, SLC19A3, CACNB4, CNTFR, KY, REN, LINGO4, ASRGL1, SMIM24, DPF3, CNTN2, UNC5CL, DUSP15, SLC45A2, FER1L6, TREH, PTGER3, CLMN, AQP1, ANKS1B, SERPINA4, CDC20B, SYT13, HAO2, CABP1, EPAS1, HOXB8, PLCE1, FN3K, RNF212, EDA, PLIN1, KRTAP5-3, CYP4A22, PODXL, ST8SIA5, TUBB4A, OLFM1, GLB1L2, PLCB1, ENPP7, ZNF385B, DBH, HLF, HYAL1, FLRT1, GREB1, TIMP4, WNK4, UCN3, ANPEP, TUB, S100A1, ASB16, ABCC8, HNF4A, SLC28A2, OR2G6, CSDC2, TMEM72, CYP8B1, KIT, RBFOX1, SORCS3, C10orf71, EPHX2, CHRNA4, CHDH, FOXN4, ACOT11, SCNN1B, AGMAT, GRAMD1B, MEIOC, ERP27, FAM131C, PRRT1B, TNNI1, ANKS4B, PRDM16, MACC1, SHE, SLC38A4, KLKB1, HGFAC, GALNT16, ETNK2, CXCL10, CDHR5, HABP2, SNTG2, ASPNAT, CDH16, SLC25A34, NYX, NEDD4L, IRX2, KIF12, MAGI2, SMAD9, MYL3, ADCY5, AGXT, GCGR, KCNIP1, CRB2, SLC7A14, RAP1GAP, FADS1, CES3, SLC9A3, AKR1B1, GPX3, LDHD, AIFM1, MPV17L, ALPI, DDN, SLC36A2, SLC22A12, DNAI1, ATP1B2, SCIN, RNF212B, ADARB2, CRYL1, CASQ2, CD300LG, TSPAN7, ERBB4, RBPMS2, FRMD1, SLC16A11, ZNF541, DGKG, FIGNL2, ALDH4A1, DNM3, SLC22A8, SLC22A5, WDR93, PRODH2, FTCD, WSCD1, TMEM132E, MOGAT2, AQP2, CHD6, CPED1, CCNI2, BAIAP2L2, SLC28A1, SLC30A2, HSPB6, CFAP221, SLC25A18, RGS5, CHD5, BCO2, SRARP, PCSK2, TRDN, CRHBP, CYP2B6, GNA14, ADRA2C, NOL3, MYZAP, ACSBG2, TRMT9B, CREB3L3, GJB1, TRPM2, IRX1, GPD1, IGFN1, KCNK10, CDHR3, GLOD5, HAAO, GPC3, NGEF, CFAP46, SLC1A7, HSD11B2, SLC51A, PCDH15, PRLR, SLC16A7, NPR1, RSPH14, CDH20, TRPC7, LMX1B, PLA2G4F, SLC34A2, INPP5J, IGSF11, SPATA1, CLDN16, SPTB, LRRC52, ACSL6, BTNL9, DNALI1, RBP5, KLHL33, CLCNKB, GPIHBP1, FXYD2, CPN2, TRIM6, HMCN2, C7, ACACB, S100G, PLEKHB1, GNG7, IGSF10, KRTAP5-9, ANKFN1, PBX1, PAEP, USH1C, AR, NRIP2, CHRNB4, CELF4, ACR, PRKN, HIPK2, SORCS1, HECW1, PPP1R1A, TMEM213, KRTAP5-2, TTLL6, STRIT1, HPD, FGF1, GP2, ADRA1B, CHRM1, CIMIP5, DUSP28, CYP46A1, CLIC6, BMP7, DLG2, ATP2B3, CCNP, SLC2A4, SERPINF2, SALL1, G6PC1, CLCNKA, IRX6, CDH22, IL17RD, GARIN1A, MYO7B, PTH1R, CLIC5, ZNF667, DLK1, HUNK, PDE11A, IYD, FCN3, ACADSB, TDRD1, SLC25A48, PAQR5, SFTPB, PALM3, CPNE4, SSTR5, DLGAP1, GMPR, AIF1L, NDRG2, TNNI3K, EFHD1, CLDN19, CACNA2D2, IGSF1, DSCAML1, RPS6KA6, ASTN2, ASPDH, PRSS55
Column: CAM4-14-e70925-s003.xlsx-Table_S6-List_of_known_mirna_targeted_downregulated_genes

Genes (194): HSPA2, SCUBE3, LIPH, SFXN2, SOAT1, MAP3K15, NRG1, ZNF454, RORC, ATP6V0D2, PTPRU, PRAP1, LRRC2, NOS1, TMEM220, NANOS1, FUT6, LRP2, KCNJ15, STK32A, APOB, ZC2HC1C, ADCY1, FGB, CYB5A, SYDE2, SLC15A1, MOGAT3, SLC3A1, CRIPTO3, CNDP1, AVPR1A, WDR17, CLNK, SHH, GLYAT, HPSE2, PKHD1L1, KCNH6, CRB1, ACAA2, ITGA8, SSTR2, ARSL, MYLK4, THRSP, KCNJ3, L3MBTL4, KIF6, CNKSR3, SLC14A2, LGSN, PTPRO, APELA, MRO, SAXO2, KCNMB4, PAH, TMT1A, SLC4A4, A1CF, SIX3, UGT1A1, ANK2, PTPRB, OCLN, SLC60A1, CGNL1, ACE2, CYP3A4, AQP6, ZNF684, ANKRD45, GATM, RORB, SLC16A12, CYP4F3, ZNF208, ROS1, PIPOX, ACADM, MYO3B, SUSD5, SLC35F1, ABCG8, AK4, TMEM150C, CDKL1, ASPA, SPINK1, KCNMB3, SLC13A1, NPAP1, PRKAA2, FZD4, SLC6A20, ZNF844, PNPLA1, KLB, HOGA1, BSND, PCSK1N, ZNF160, PPARA, ADRA1A, MGAM, DGKB, TUBA4B, CMBL, MYOM3, MYCT1, BKGD, GRIK2, CHAF1B, ALDH6A1, PAIP2B, IRAK1BP1, GABRG3, TMEM52B, ADGRF1, NPHS1, SYT15, SGK3, REPS2, TIRAP, ZNF99, CDH6, HHIP, ZNF157, CASR, ZNF578, TMEM45B, UXT, MISO1, ADRA1D, UPB1, DNASE1L3, ABCC6, CRIPTO, TPH1, SULT1C4, MOGAT1, SLC47A1, EMX2, SAMD5, EMCN, BHMT2, GSTM3, ZNF556, FGF10, ACSS3, ATP13A4, KIAA1210, CCDC198, GHR, KMO, FRRS1L, ZNF285, NDST3, B3GALT1, NHEJ1, NUGGC, AGBL4, MTNR1A, KBTBD12, ELMOD1, AKAP6, ADIPOQ, CCDC38, RNF152, SLC5A8, LRRC19, CDHR2, ABCA13, SCN3B, NEK5, RANBP3L, TBC1D4, ANK3, GRIK5, STRIP2, AGMO, DNAH9, SLC22A9, SNTG1, PIGR, KNG1, EGF, FAM153A, MYLK3, TRHDE, XYLB, WNK3, PLIN5
Column: CAM4-14-e70925-s003.xlsx-Table_S6-List_of_novel_mirna_targeted_downregulated_unique_genes

Genes (151): SLC19A3, SPATA1, VIPR2, CFAP221, GJB1, FTCD, PRRT1B, CDH19, CPN2, SLC30A2, CHRNB4, INSRR, ACADSB, CXCL10, BMP7, HUNK, TRMT9B, CHDH, SLC2A4, VSIG2, SRARP, NEDD4L, ALPI, CACNB2, FLRT1, KLHL33, CDH20, GALNT16, LDB3, SLC36A2, DLGAP1, SERPINA4, CIMIP5, RBFOX1, STRIT1, PDE11A, CYP11B2, AIFM1, MACC1, SCUBE1, DDX25, G6PC1, SOX10, HECW1, ATP1B2, S100A1, ZNF541, AGXT, PLEKHD1, MPV17L, CLDN16, SLC22A8, SYT13, PAX2, GREB1, SLC26A4, CPNE2, CYP8B1, LMX1B, IYD, DUSP28, SLC25A16, GARIN1A, FADS6, BEND7, ADRA1B, CUBN, CCNP, PBLD, SLC25A34, SYCE1, NTRK3, SLC16A11, SCIN, RAB3IP, CACNB4, ASPNAT, PRLR, ANKS4B, SFTPB, PAEP, TDRD1, CLDN19, TMEM213, GPC3, TRIM6, CYP2B6, ZNF667, TNNI1, AP3B2, PAQR5, GNG7, IGSF11, MAGI2, DUSP15, ABAT, CNTFR, NT5C1A, PATJ, PLCB1, AGMAT, ENPP6, HIPK2, KLF15, SPTB, ACSL6, SMIM38, SLC28A2, UCN3, PCSK2, C7, CELF4, PLCE1, SRL, GPIHBP1, SERPINF2, WDR93, ACACB, MME, MEIOC, BTNL9, SLC9A3, SLC7A14, EPAS1, HAAO, PRKN, ENPP7, FADS1, ACOT11, HYKK, SLC14A1, QRFPR, CDHR3, CSDC2, IRX1, FN3K, SHE, MYL3, ST8SIA5, ILDR2, CDC20B, ADRA2C, SMAD9, OR2G6, HNF1A, MCF2L, GNAL, IL17RD, ASB16, CD300LG, RBPMS2
Column: CAM4-14-e70925-s003.xlsx-Table_S6-List_of_novel_and_known_mirna_targeted_downregulated_commmon_genes

Genes (244): CNTNAP2, HSD11B2, SLC22A5, KCNK10, CREB3L3, KATNAL2, DNAI1, SLC34A2, KCNIP1, SALL1, CASQ2, BAIAP2L2, IGSF1, AVPR1B, IRX2, RORA, KRTAP5-3, HMCN2, MINDY4, ASPDH, SLC22A6, USH1C, CLMN, SLC1A7, CHD5, KY, SLC45A2, CLCNKA, ETNK2, CNTN2, AR, ALDH1A2, PTGER3, CLCNKB, FER1L6, DDN, ATP1A2, NFASC, GPD1, ACY3, FNDC5, AQP7, SORCS3, PBX1, NGEF, CACNA2D2, PCDH15, WSCD1, CFAP46, ANKS1B, SLC26A1, NOL3, ADCY5, TCF21, SLC5A10, IGFN1, TNNI3K, AQP2, MYZAP, CCDC160, FOXN4, ANPEP, TRDN, GLB1L2, HABP2, SYPL2, ERBB4, GPX3, TRPM3, AGT, DNM3, CCNI2, FMO5, HGFAC, CABP1, USP2, DGKG, GDA, HPD, ALDH4A1, CHRNA4, FRMPD1, ARHGAP6, SLC28A1, AQP1, CAPN13, CDHR5, RPS6KA6, TIMP4, FAM131C, AREG, ERP27, SORCS1, NPR1, NTRK2, RGS5, TTLL6, PRDM16, SLC25A18, MAPK4, MPP2, HNF4A, ASRGL1, CPED1, SLC22A12, C10orf71, CDH16, EFHD1, KIT, FRMD1, DBH, PROC, CHD6, ATP2B3, OLFM1, BCO2, CES3, CPNE4, TSPAN7, GP2, SLC22A13, INPP5J, DSCAML1, LCN12, PCDHGB4, TRPC7, NRIP2, FOXJ1, HSPB6, RAP1GAP, NR1I3, KHK, SORBS2, GCGR, TUBB4A, NYX, TMC1, PODXL, FGF1, EPHX2, KCTD11, RHBG, SLC38A4, LRRC52, PRODH2, CRYL1, CLIC5, FRMPD2, TRPM2, UNC5CL, FCN3, GNA14, TUB, GMPR, NMNAT3, S100G, CYP46A1, DNALI1, MYO7B, PPP1R1A, ARC, KLKB1, NDRG2, SLC16A7, ANKFN1, PLEKHB1, CLIC6, HYAL1, RNF212, HMGN5, ACSBG2, MOGAT2, PRR35, VXN, LINGO4, ADARB2, AKR1B1, TMEM72, SNTG2, CRHBP, TMPRSS2, GALNT9, HAO2, EFCC1, XPNPEP2, RNF212B, ACR, PLA2G4F, KLK3, EDA, GET1, SLC51A, HLF, DUSP26, KRTAP5-8, REN, ADHFE1, CRABP1, PALM3, CYP4A22, CYP17A1, CDH12, PLIN1, PRODH, SMIM24, PRSS55, IGSF10, PTH1R, GCOM1, SLC25A48, SUSD4, ABCC8, RSPH14, DLK1, KIF12, RBP5, TRPM5, CYP4A11, POU3F4, CRB2, DLG2, TMEM132E, CDH22, GRAMD1B, ZNF385B, DPP6, AIF1L, SCNN1B, ASTN2, LDHD, SSTR5, FIGNL2, GLOD5, GARIN1B, CHRM1, TREH, C11orf65, IRX6, FXYD2, KRTAP5-9, DPF3, WNK4, HOXB8, KRTAP5-2
Column: CAM4-14-e70925-s003.xlsx-Table_S6-List_of_known_mirna_targeted_downregulated_unique_genes

Paper: PMC12042112
